Paper: PMC8575900 (part 3 of 3)
Gene lists read by software from the paper's tables and supplementary files (Rummagene). Names were converted to human gene symbols, whatever the organism studied; row order is not kept.

Column: 41467_2021_26787_MOESM5_ESM.xlsx-LDL_DOWN-Gene_Symbol
Caption: Gene expression analysis in Huh7 cells cultured in 10% fetal bovine serum (FBS, control), 1**2**  Dataset 2
Genes (517): ABCC6, ABCD3, ABHD6, ACAT2, ACLY, ACRBP, ACSL3, ACSS2, ACTR2, ACY3, ADAM8, AGFG1, AGR2, AIMP2, ALG12, ALKBH6, ALPK3, AMOTL2, ANGPTL3, ANKRD10, ANKRD60, ANO4, AOX1, AP1S3, APEH, ARIH1, ARK2N, ARPC5L, ART1, ATP13A4, ATP1A3, ATP2A3, ATP6V1G2, ATP9B, AZI2, B4GALNT3, BACE1, BAG5, BAK1, BCAT1, BCL7A, BCL9L, BCR, BGN, BMP2, BPNT2, BRWD1, C19orf73, C1QA, C20orf204, C8orf58, C8orf74, CACHD1, CACNA1I, CACUL1, CALD1, CAPRIN1, CARS1, CASP14, CASP2, CATSPERG, CBX5, CCDC149, CCDC54, CCDC57, CCDC85B, CCND2, CCZ1B, CD2AP, CD96, CDC42, CDH4, CEP128, CEP68, CETN2, CFAP61, CHERP, CHFR, CHRM3, CHRNA9, CIC, CISD3, CLCN5, CLCN6, CLIC6, CMBL, CNKSR2, COL26A1, COL2A1, COL6A1, COPS8, CPA6, CREB1, CREB5, CSAD, CTF1, CWF19L2, CYB5B, CYP39A1, CYP51A1, CYTH2, DAB2IP, DAW1, DCBLD2, DDX43, DDX50, DHCR7, DICER1, DIS3, DISC1, DKK3, DLAT, DLEC1, DLGAP3, DMTF1, DNAAF9, DNAJC16, DNAJC24, DNAJC5B, DND1, DOCK11, DOCK5, DPPA2, DTX3, DUSP4, DZANK1, EBP, EDA, EDDM3B, EEA1, EGFR, EHMT2, EIF4E2, ELL, ELOVL6, EMC3, ENOX2, ENSA, ENTPD7, EPB41L1, EPG5, EPN3, EPS15L1, ERCC6L2, ERF, ERG28, EXOSC1, FADS1, FADS2, FAM168A, FAM241B, FAM43B, FANCD2, FASN, FBXO16, FBXO41, FDFT1, FDPS, FGD4, FGF19, FHL2, FILIP1L, FKBP3, FLVCR1, FN1, FNIP2, FOLR3, FOSL2, FOXE3, FOXN1, FOXP1, FYRD1, G3BP2, GADD45GIP1, GAGE1, GAS7, GCOM1, GGCX, GNAO1, GNE, GPATCH4, GRIK2, GSE1, GSTA4, GYG2, H2AC17, HCRT, HDAC8, HERC1, HES1, HES6, HFE, HIP1, HK3, HLA-DPA1, HMGA2, HMGCR, HMGCS1, HOPX, HOXB9, HPCA, HSD17B7, ICAM1, IDI1, IFT54, IKZF1, IL13RA1, IL27RA, INKA2, INSIG1, IRAG1, ISG20, JUN, JUND, KAT2B, KCNS2, KDM1B, KIAA0930, KIF2A, KIF5B, KLC1, KLF6, KLF7, KLHL21, KLHL36, KMT2A, KSR1, KSR2, LARP4, LARS1, LDLR, LEO1, LIPE, LMO4, LONP2, LONRF2, LPIN1, LRATD1, LRP8, LRRC34, LRRC8A, LRRFIP1, LSM14B, LSS, LY6K, MAFF, MAP2K3, MAP2K7, MAP3K1, MAP3K7CL, MAP4K4, MAP4K5, MAPT, MASP1, MATN3, MBTPS2, MCF2L, MDM2, MEF2D, MELTF, MFGE8, MICAL3, MICB, MMAA, MMAB, MOB1A, MORN1, MOSMO, MPP4, MRPL39, MRPL9, MSH6, MSI2, MSMO1, MT1E, MT1F, MT1H, MT1HL1, MT1X, MT2A, MTHFD1L, MTHFR, MTMR2, MTRF1, MTRF1L, MTX3, MUC8, MVK, MXD1, MYF5, MYH14, MYL4, N4BP2L2, NACC1, NALF2, NBN, NDUFB8, NEGR1, NEK8, NEMP1, NES, NEU1, NFIX, NHLRC3, NKAIN2, NKTR, NOL3, NOL6, NOX1, NPAS2, NPC1L1, NR0B2, NRP1, NSDHL, NUCKS1, NYNRIN, OGFOD1, OGN, OLFM3, ONECUT2, OPRM1, OPRPN, ORAI2, OTUD7B, PALM2AKAP2, PAPOLG, PAPPA, PAQR9, PARP6, PCBP2, PCDHA2, PCDHGA4, PCDHGB7, PCSK6, PCSK9, PDCD5, PDE4C, PDE6D, PEAR1, PGBD4, PHF10, PHF20, PHTF1, PICALM, PIGH, PIKFYVE, PKP2, PLEKHH1, PLPP6, PLXNC1, PMEPA1, PNO1, PNOC, PNPLA3, POGZ, POM121, PPM1H, PPP2R2A, PRNP, PROSER1, PRR15, PTCD3, PTGER3, PTPRB, PTPRK, PTPRN2, PUS10, PVALB, QRFPR, RAB12, RABGEF1, RACK1, RALGAPA1, RALGAPA2, RALGDS, RASAL2, RBBP4, RBBP6, RBM22, RBM33, RBPMS, RC3H2, RCOR3, RDH11, REPS1, REV3L, RFFL, RHBDD1, RHOBTB3, RORA, RPAIN, RPL13, RPL37, RPP25, RSU1, RUFY3, RUNDC1, RUNX1, SASH1, SC5D, SCD, SEC22C, SETD1A, SETD6, SFN, SFXN4, SHC1, SIX2, SIX4, SKIDA1, SLC20A1, SLC25A42, SLC28A2, SLC29A2, SLC35D4, SLC38A10, SLC44A2, SLC45A4, SLC6A14, SLC7A11, SMAD5, SMIM12, SOX11, SOX4, SPECC1, SPRING1, SQLE, SREBF1, SREBF2, SRSF8, STAG1, STARD4, STKLD1, STRN, SYNPO, TACC1, TAMM41, TAS2R13, TAS2R19, TBC1D20, TBC1D28, TBCEL, TBL2, TCF12, TCP11L1, TENT5C, TESC, TEX11, TFCP2L1, TIMM44, TLR10, TMEM131L, TMEM267, TMEM86A, TMEM97, TMF1, TNFRSF12A, TNFSF13, TNPO2, TNS1, TRAM2, TRIB3, TRIM15, TRIM2, TRIM41, TRIM8, TRPM1, TSHZ2, TSPAN17, TTC22, TTF1, TTLL5, TTN, TULP3, TUSC1, TUT4, U2SURP, UBE2D3, UBE2F, UBQLN4, UBXN2A, UCHL1, UQCC1, USH1C, USP24, USP49, VCAN, VPS41, WDPCP, WIPF2, WIPI1, XIAP, XPO7, YARS2, YBEY, ZBTB2, ZBTB35, ZBTB8A, ZDHHC20, ZFP28, ZFYVE16, ZGRF1, ZNF114, ZNF134, ZNF207, ZNF248, ZNF250, ZNF286A, ZNF32, ZNF343, ZNF438, ZNF462, ZNF630, ZNF638, ZNF682, ZNF79, ZNF829

Column: 41467_2021_26787_MOESM5_ESM.xlsx-LDL_UP-Gene_Symbol
Caption: Gene expression analysis in Huh7 cells cultured in 10% fetal bovine serum (FBS, control), 1**2**  Dataset 2
Genes (617): AADAC, ABCA2, ABCC3, ABCD4, ACACB, ACADL, ACE, ACKR5, ACOT11, ACRV1, ADAM20, ADAM8, ADCK5, ADCY1, ADGRG1, ADH6, ADRA1B, AGFG2, AGRN, AKAP17A, AKR1C1, AMBRA1, ANKRD18A, ANTXR1, AP1S3, APOA4, APOL6, ARHGAP25, ARHGEF10, ARHGEF2, ARHGEF7, ARHGEF9, ARK2C, ARSD, ARX, ASAH2B, ASB4, ASCL1, ATF7, ATG2B, ATM, ATP10A, ATP13A2, ATP1A2, ATP2B3, ATXN7, AXIN2, B3GNT4, B4GALNT4, B4GALT1, BCL2L14, BCL6, BCL6B, BCLAF3, BFSP2, BICDL2, BMP15, BOC, BRD4, BRSK2, BTBD7, BTNL9, C18orf54, C1GALT1C1, C1QTNF6, C1orf56, C5AR1, C6, C8A, CABYR, CACNA1C, CACNA1G, CACNB4, CACNG1, CACNG5, CACYBP, CADM1, CALHM2, CALN1, CAMSAP1, CAPN12, CARD14, CARNS1, CASP5, CATSPER2, CBX8, CCDC150, CCDC197, CCDC88A, CCKAR, CCL28, CD226, CD28, CD300LB, CD40, CD5, CDAN1, CDC14B, CDC50B, CDH12, CDH23, CDH8, CDHR1, CDHR2, CDHR5, CDK18, CDK5R2, CDKN1C, CEACAM19, CELF2, CEP104, CEP128, CEP70, CEPT1, CFAP206, CFAP20DC, CFB, CFHR4, CHIC1, CHML, CHRNB2, CHST11, CHST3, CLASP2, CLDN10, CLEC11A, CLEC14A, CLEC1B, CLEC3A, CLIC5, CLN8, CLTB, CLTC, CLXN, CMTM2, CNGB1, CNTNAP5, COL12A1, COL17A1, COL3A1, COL4A2, COL4A3, COQ8A, CPT1A, CPXM1, CRAT, CREB3L2, CREBZF, CTDSPL, CXCL12, CXCR4, CYB561, CYBB, CYBRD1, CYP26A1, CYP2C9, CYP2D6, CYP3A43, CYSLTR2, DAAM2, DCLK1, DDA1, DDX25, DEDD, DENND2C, DIAPH1, DIO2, DLGAP4, DMPK, DNAH1, DNAH10, DNAH6, DNASE1, DNM3, DOCK8, DOK1, DOK5, DOK6, DPEP3, DPY19L1, DPYSL4, DRC2, DUSP23, EBF1, EFCAB6, EFNA3, EGFL6, EGFR, ELAC1, ELAVL3, ELK4, EMC1, ENTHD1, ENTPD3, EPC1, EPG5, EPHA7, EPHA8, EPS8L1, ERG, ESR1, ETFDH, ETV1, EVC2, EXOG, FAM149A, FAM151A, FASN, FCAMR, FEZF2, FFAR2, FGF18, FIBIN, FIZ1, FJX1, FLVCR2, FMO5, FOXE1, FOXO6, FRZB, FSHB, FTCD, FUT7, FZD8, G0S2, GABBR2, GABRG2, GAD2, GALNT16, GARIN5A, GAS7, GAST, GATA2, GDF5, GFRA2, GGA2, GLB1L2, GLRB, GLT8D2, GNAQ, GNG4, GNLY, GP2, GPBAR1, GPNMB, GPR107, GPR132, GPR137B, GPR176, GPR21, GREM1, GRIK2, GRIK5, GRIN1, GRIN2A, GSX2, GTPBP10, GZF1, HAPLN3, HAS1, HIC2, HLA-E, HLX, HMCN2, HOMEZ, HS3ST5, HSPB6, HTR4, IBA57, IFT140, IGL, IGSF10, IGSF22, IL7R, INO80D, INTS6, IRAG2, ITFG2, ITSN2, JPH3, JRK, KALRN, KANK3, KAT6A, KCNF1, KCNIP4, KCNJ4, KCNJ5, KCNK16, KCNK4, KCNN2, KCTD2, KDM4D, KHK, KIAA1217, KIDINS220, KIF16B, KIR3DL3, KLHL12, KLHL14, KLK5, KLK6, KLRD1, KMO, KRT13, KRT37, KRTAP4-8, KRTCAP2, LAMA2, LCP1, LEF1, LETM1, LGR5, LHFPL4, LILRA3, LIMS2, LIPH, LIX1, LMLN, LMOD3, LNPEP, LRCH4, LRRC43, LRRC56, LRRC74A, LRRIQ3, LRRTM1, LST1, LTF, LYNX1, MAN1A2, MAOA, MAP7, MAPK12, MAPK8IP3, MBD1, MBNL2, MCHR1, MCM3AP, MCTP1, MCTS1, ME2, MERTK, MFSD1, MIB2, MICAL2, MINK1, MLIP, MLLT6, MOB3B, MORN5, MPEG1, MPO, MRTFB, MTHFR, MUS81, MYLK4, MYO16, MZT1, N4BP2L2, NAB2, NATD1, NCAM1, NCF4, NDRG2, NDUFA11, NEDD9, NEK11, NELL1, NENF, NFKBID, NIBAN1, NIBAN3, NIPA1, NKTR, NMT2, NMUR1, NNMT, NOTCH4, NPIPB7, NPR3, NPVF, NR0B1, NR2E3, NR4A3, NR5A2, NRAP, NRDE2, NRP2, NSG1, NUP153, NUP214, NUTM2F, OGG1, OR13C4, OR1D2, OR1J4, OR2H2, OR2K2, OSBP2, OSBPL1A, OTUB2, OTULIN, OXT, PACS2, PACSIN1, PADI1, PAK1, PANK2, PCDHGA9, PCP4L1, PCYT1B, PDK4, PDLIM7, PDX1, PECR, PEX11B, PEX2, PEX5L, PHF20L1, PHOX2A, PIEZO2, PIM1, PLA2G1B, PLCH2, PLEKHG7, PLPPR5, PLXNB3, PM20D1, PMEPA1, PML, POM121L12, PPHLN1, PRDM14, PRELID2, PRG4, PRKAG2, PRLR, PRMT8, PRR4, PTGER1, PTGR1, PTPRG, PYCARD, RAB27B, RAB37, RAB40A, RAB40C, RAB6A, RALGPS1, RALGPS2, RARA, RARG, RASGEF1B, RASSF6, RBFOX1, RBM20, RBM33, RECQL5, RERGL, RFESD, RFX6, RGS16, RGS7, RGS8, RND2, RNF168, RNF213, RNF6, RORA, RPF1, RPS6KA2, RREB1, RRH, RUNX3, SACK1C, SAMD1, SCAF11, SCML1, SEC14L3, SEC23IP, SEL1L, SEMA3A, SERTAD4, SFI1, SFRP1, SFRP4, SGK2, SH2D1A, SH3BGRL2, SIGLEC7, SIRPD, SLC17A3, SLC17A7, SLC22A16, SLC23A2, SLC25A27, SLC25A35, SLC25A42, SLC25A45, SLC2A2, SLC5A10, SLCO2B1, SMC2, SMG6, SMG9, SOCS1, SOHLH1, SORBS1, SORCS3, SP3, SPATA31F1, SPICE1, SPINK6, SPRR1A, SPRR2G, SPRR4, SPRY4, SPTAN1, SRGN, SRRT, SS18, SSX2IP, ST14, ST7L, ST8SIA4, STAB2, STON1, STON2, STRIP2, STX2, STXBP3, SV2B, SYNPO2, SYT2, TAB3, TAC4, TACR1, TAF6L, TAF8, TBC1D2, TBL1Y, TBX2, TBX6, TCAF2, TCEANC2, TCL1A, TDRD12, TEDDM1, TEF, TESC, TEX47, THAP3, THBS1, TIPE2, TK2, TLX2, TMED6, TMEM132B, TMEM182, TMEM219, TMEM234, TMEM37, TMEM74, TMEM87B, TMEM9B, TMPO, TMPRSS15, TNFRSF14, TNNT3, TNRC18, TOX3, TRAFD1, TRD, TRIM31, TRIM48, TRIM50, TRIM7, TRMT1, TRMT61A, TRPM3, TRPM7, TSC22D3, TTLL13, TUBA1B, USP4, USP9Y, VASH1, VEGFA, VMO1, VPS13B, VRTN, VSTM1, VWA5B2, WAS, WDR86, WWP2, XAGE3, YBX2, ZBTB38, ZCCHC13, ZCWPW1, ZMYM6, ZNF10, ZNF215, ZNF248, ZNF318, ZNF350, ZNF397, ZNF41, ZNF460, ZNF485, ZNF491, ZNF622, ZNF777, ZNF800, ZSCAN18

Column: 41467_2021_26787_MOESM5_ESM.xlsx-Cholesterol_Metabolic_Process-To
Caption: Gene expression analysis in Huh7 cells cultured in 10% fetal bovine serum (FBS, control), 1**2**  Dataset 2
Genes (24): ANGPTL3, APOA1, APOE, CLN8, EBP, ERLIN1, ERLIN2, FDX1, INSIG1, LCAT, LDLR, LEPR, LIPE, LRP5, MBTPS2, NPC1, NR0B2, PCSK9, PPARD, SOAT2, SORL1, SQLE, SREBF1, SREBF2

Column: 41467_2021_26787_MOESM5_ESM.xlsx-Cobalamin_Metabolic_Process-To
Caption: Gene expression analysis in Huh7 cells cultured in 10% fetal bovine serum (FBS, control), 1**2**  Dataset 2
Genes (7): ABCD4, LMBRD1, MMAA, MMAB, MMUT, PRSS3, TCN1

Column: 41467_2021_26787_MOESM11_ESM.xlsx-Figure_2-Unnamed_22
Genes (6): MMAB, SLC6A4, TMEM14A, UBOX5, VPS41, YIF1A

Column: 41467_2021_26787_MOESM11_ESM.xlsx-Figure_3-Figure_3b
Genes (7): HMGCR, INSIG1, LDLR, MMAB, MVK, PCSK9, SREBF2

Column: 41467_2021_26787_MOESM11_ESM.xlsx-Figure_4-Figure_4b
Genes (5): HMGCR, LDLR, MMAB, PCSK9, SREBF2

Column: 41467_2021_26787_MOESM11_ESM.xlsx-Figure_S2-Figure_S2d
Genes (55): ACKR5, ADHFE1, ADIPOQ, AGER, AIP, AKR1C1, ANKRD10, BBOX1, CD2AP, CD36, CDK5RAP3, CDKN1C, CHRM3, COPB1, CTNS, F8, F9, GALNT7, GPD1, GSTK1, HAPLN4, HIC2, HLA-DQA1, HSD11B2, IFT88, IL4, KCNE3, KIF1B, KLF6, LOXL2, MAP3K1, MAP4K5, MATN3, MGLL, MOAP1, MT1F, ONECUT2, OR1C1, PCDHGB3, PLCB1, POR, PPFIBP2, RIN1, SHC1, SLC5A5, SLC7A1, SLC9A1, TCEA2, TFPI, TIMM13, TPCN1, TRAM2, UFC1, ZNF575, ZSWIM5

Column: 41467_2021_26787_MOESM11_ESM.xlsx-Figure_S2-Unnamed_27
Genes (165): ABCC1, ADCK1, ADH7, AGO1, AGTR2, ANG, ARHGAP17, ARHGEF7, ATP6V1G2, B3GNT7, CACNA1I, CALCRL, CASP1, CCDC54, CCDC85B, CDKAL1, CEACAM19, CHRNA9, CISH, CLCN5, CLYBL, CNTROB, COL26A1, COPS3, COPS8, CPLX2, CPSF2, CST9, CTSE, CYP27B1, CYP4A11, CYP51A1, DNAJC19, DUSP6, EDNRA, EHD1, EHMT1, EIF3J, EIF4A2, ERMARD, ETV5, F5, FAXDC2, FCRL5, FERMT2, FHL2, FOXL1, FRMD3, GALNT2, GBP3, GLUL, GOSR1, GPR50, GPR55, GSTM3, HCRT, HERC1, HLA-DMA, HMGCL, HMGCR, HOOK3, HSPA1A, HSPA1L, IGF1, IL18, IL2, IP6K2, IRS4, KANK4, KCNJ5, KDM4C, KIR3DL1, KL, KRT75, LIPI, LRP5, LRRC28, LTO1, MC3R, MED15, MFGE8, MMAB, MMP13, MMP2, MYH6, NFKBIA, OBP2A, PAPOLG, PAX3, PCDHAC2, PCSK9, PDZK1, PERP, PHF20, PIGZ, PLEKHO2, PPP1R14A, PRKN, PRPF4, PSEN2, PSMC4, PSMC5, PSMD4, PSMD7, PTGIS, RACK1, RBBP6, RCAN3, RGS3, RUFY3, RUNX1T1, SARDH, SC5D, SCN4B, SERPINA10, SERPINA5, SERPINF1, SEZ6L2, SFI1, SHANK2, SHH, SIAE, SLC17A7, SLC23A2, SLC25A11, SLC4A5, SLC6A4, SNUPN, SPP1, SPTSSA, SQLE, SREBF2, SRGAP1, SSRP1, STAT6, STX12, STX3, STXBP1, SULT1A2, SUMO4, SYT1, SYTL5, THADA, THAP11, THPO, TMEM14A, TMEM8B, TMPO, TMUB1, TNFRSF1A, TNFRSF25, TRIM47, TTF1, UBD, UBOX5, ULK1, UNK, USH1C, VPS18, VPS41, WNK1, XKR6, YIF1A, ZBTB46, ZNF84

Column: 41467_2021_26787_MOESM9_ESM.xls-Fold-change-Unnamed_4
Caption: a qRT-PCR expression of Mmab and Mvk in 8-week-old C57BL/**6**  Data set 6
Genes (908): AASS, ABAT, ABCA3, ABCA9, ABCC9, ABCD2, ABCD4, ABHD2, ABI3, ACAT2, ACCS, ACKR5, ACMSD, ACOT1, ACOT11, ACOT9, ACSL4, ACY3, ADAM23, ADAMTS1, ADAMTS2, ADAMTS5, ADAMTSL2, ADAT1, ADD3, ADGRE1, ADGRF1, ADGRF5, ADGRL4, ADORA1, ADRA1A, AEBP1, AGAP2, AGBL3, AGT, AGTRAP, AGXT, AHNAK, AHR, AKAP5, ALDH1A1, ALDH1B1, ALPL, AMOTL1, ANG, ANGEL1, ANGPTL2, ANGPTL6, ANGPTL8, ANKRD26, ANKRD44, ANKRD54, ANKS3, ANO6, ANPEP, ANXA2, APCS, APH1B, APOA4, APOM, APP, AQP1, AQP4, ARAP3, ARFRP1, ARHGAP23, ARHGAP31, ARHGAP45, ARHGDIA, ARHGDIB, ARHGEF17, ARID5B, ARL15, ARMCX4, ARRB1, ARSG, ASAP3, ASS1, ATM, ATP2B4, ATP6V0D2, ATRNL1, AXL, B4GALNT1, BBC3, BCAM, BCL3, BCL6, BGN, BICC1, BIK, BLVRB, BMP10, BMP2, BMP5, BRCA1, BTG2, BTG3, BTNL9, C11orf24, C1QA, C1QB, C1QC, C1QTNF1, C1orf21, C1orf216, C2orf42, C3orf70, C9orf152, CA14, CA3, CA5A, CABYR, CAMK2B, CAMK2G, CAMK2N1, CAV1, CAV2, CAVIN1, CAVIN2, CBX4, CBX6, CCBE1, CCDC191, CCDC80, CCDC85B, CCND1, CCNYL1, CCPG1, CD163, CD300LG, CD38, CD44, CD55, CD5L, CD63, CD68, CD74, CD84, CD93, CDA, CDC42EP1, CDH1, CDH5, CDK5RAP2, CDK6, CDKN2C, CEP85L, CES1, CFI, CFP, CHD2, CHIC1, CHRNA2, CHST15, CIART, CIB2, CIB3, CIDEC, CISH, CLCN6, CLDN2, CLDN3, CLDN5, CLEC14A, CLEC1B, CLEC4F, CLEC4G, CLEC9A, CLSTN1, CLSTN3, CMTM3, CNNM2, CNOT4, CNTNAP1, COBL, COL14A1, COL1A1, COL1A2, COL27A1, COL3A1, COL4A1, COL4A2, COL5A3, COL6A1, COL6A3, COLEC10, COLEC11, COTL1, CPM, CPSF4L, CRADD, CRTAP, CRYBG3, CSF1R, CSF2RB, CSRNP1, CSRP1, CTC1, CTDSPL, CTH, CTPS1, CTSS, CTTNBP2NL, CXCL16, CYB5R5, CYBA, CYBB, CYP17A1, CYP26A1, CYP26B1, CYP2U1, CYP4B1, CYP4F12, CYYR1, DAAM2, DBP, DCDC2, DCN, DCUN1D2, DDAH1, DDR2, DEPDC5, DES, DKK3, DNAJA4, DNASE1L3, DPH6, DPT, DPYSL2, DRAM2, DSE, DUSP1, DUSP7, DYNLL1, E2F8, ECM1, EDNRA, EDNRB, EFEMP1, EGFL7, EGR1, EHBP1, EHD2, EHD3, EIF4E3, ELK3, EMILIN1, EMP2, EMSY, ENC1, ENDOD1, ENDOV, ENG, ENGASE, ENHO, ENPP2, EOGT, EPAS1, EPB41, EPB41L2, EPHA2, EPOP, ERF, ESAM, ESR1, ESYT1, ETHE1, ETNK1, ETNK2, ETNPPL, ETS1, EXOSC10, EZR, F3, F8, FABP4, FADS2, FAM120C, FAM124A, FAM174B, FAM20C, FAM53B, FASN, FBF1, FBLN5, FBN1, FBXL19, FBXO33, FBXO36, FCGR2B, FDPS, FDXR, FGFR4, FGL1, FGL2, FH, FHL1, FILIP1L, FKBP11, FLNA, FLT1, FLT4, FLVCR1, FLVCR2, FMN2, FMO2, FNIP2, FOXA1, FOXA3, FSTL1, FYN, FZD5, G0S2, G6PD, GAB2, GABBR2, GABRA3, GALM, GALNT15, GAMT, GAS2, GAS7, GATM, GBP2, GBP6, GCK, GDF10, GDF2, GGT6, GIMAP4, GIMAP6, GINS2, GJA1, GJB2, GLS2, GLT8D1, GLTP, GM2A, GMIP, GMNN, GNAI1, GNAT1, GNG11, GOLGA2, GON7, GOT1, GPC1, GPD1, GPLD1, GPNMB, GPR108, GPR135, GPR146, GPRC5C, GPX3, GRAMD1A, GRAP, GRB10, GRK3, GSE1, GSKIP, GSN, GSTA5, GSTM3, GSTP1, GYG1, HABP2, HAND2, HBB, HCN3, HDHD5, HES1, HGFAC, HIP1, HLA-DQA1, HLA-DRB5, HLCS, HLX, HMG20B, HMGCR, HPCAL1, HPSE, HPX, HSPA1L, HSPG2, HTRA3, HUNK, ID1, ID2, ID3, IDI1, IDUA, IFI16, IFIT2, IFIT3, IGFBP3, IGFBP5, IGFBP7, IKBKB, IL10RB, IL13RA1, IL18BP, IL1R1, IL1RN, IL22RA1, IMPDH1, INHBE, INTS2, INTS6L, INTU, IP6K2, IQGAP1, IRF1, IRF5, IRF7, IRF8, IRS2, ISLR, ISYNA1, ITGA10, ITGA8, ITGA9, ITIH2, ITPKB, ITPRIPL2, JAM2, JCAD, JUNB, KANK3, KCNB1, KDM3A, KDM6B, KDR, KIAA0319, KIAA0513, KIAA0825, KITLG, KLF2, KLF4, KLF6, KLF7, KLHDC7A, KLHDC8A, KLHL11, KLHL3, L3MBTL3, LAD1, LAMA5, LAMB1, LAMB2, LAMB3, LAMC3, LAMTOR4, LAPTM5, LASP1, LBH, LCN2, LDHA, LDLRAD3, LEAP2, LECT2, LGALS1, LGMN, LHFPL6, LHPP, LHX2, LIG4, LIMK2, LITAF, LIX1L, LOXL2, LPIN1, LRAT, LRRC14, LRRC15, LRRC3, LRRC32, LRRC45, LRRC8C, LRRK1, LSS, LTBP4, LUM, LYZ, MAF, MAGI1, MAMDC2, MAN2A2, MAP1S, MAP4, MAPDA, MAPT, MDP1, MEGF8, MERTK, METTL15, MFGE8, MFHAS1, MGA, MGST3, MICAL3, MID1, MIDN, MLXIP, MMAB, MMD2, MME, MORN2, MRC1, MRPS11, MSN, MSR1, MVD, MVK, MXRA8, MYCL, MYCT1, MYLIP, MYO9A, NAA16, NAALADL2, NAB2, NAGPA, NAT10, NAT8, NAV1, NCKIPSD, NCSTN, NEB, NENF, NID1, NIPAL1, NLRC5, NNMT, NOD1, NPR1, NPR2, NR1D1, NR1I3, NRF1, NRP2, NSDHL, NT5E, NTN1, NTN4, NUP205, NXF1, NXPE2, OAT, OCSTAMP, OGN, OIT3, OLA1, OLFM3, OSBPL3, OSMR, OXCT1, P2RY1, P2RY4, P4HA2, PACS1, PAH, PAM, PAMR1, PAQR7, PARVB, PATZ1, PCBD2, PCDHGC3, PDE2A, PDE4C, PDE9A, PDGFC, PDGFRA, PDGFRB, PDK1, PDZK1, PEAR1, PECAM1, PEG3, PFKFB3, PFKM, PGLYRP2, PGM2L1, PGP, PHACTR2, PHF20, PHLPP2, PIEZO1, PIGC, PIGW, PIP4K2A, PITPNM1, PKN1, PLA2G7, PLA2R1, PLCE1, PLD2, PLEKHA2, PLEKHA7, PLEKHM3, PLEKHO2, PLLP, PLPPR2, PLSCR4, PLVAP, PLXNA4, PLXNB1, PLXNC1, PLXND1, PMP22, PNKD, PNPLA7, POFUT4, POSTN, POU6F1, PPA1, PPL, PPP1R1B, PPP1R3B, PPP1R3E, PPP1R9B, PPP4R4, PPRC1, PRCP, PRELP, PREX2, PRKAB2, PRMT1, PRODH2, PRSS23, PSPH, PTGS1, PTP4A3, PTPN14, PTPRB, PTPRS, PUSL1, PXDN, PXYLP1, PYGB, QPRT, QSOX1, QTGAL, RAB11FIP4, RAB20, RAB31, RAB36, RAB3D, RAB8B, RAD52, RAMP1, RAP2B, RAPGEF5, RARA, RARG, RASAL2, RASGRP3, RASSF4, RBM14, RBP1, RCAN2, RCN1, RCSD1, RDH16, RDH5, REEP5, RELN, RGL1, RGS16, RGS5, RHBDF1, RHBG, RHOB, RHOC, RHOU, RILPL1, RNASE4, RNF186, RNF213, ROBO1, ROBO4, RPL27, RPL5, RPS10, RPS12, RSPO3, RTEL1, RTN4RL1, S1PR5, SACK1G, SCARA3, SCARF2, SCLY, SDC1, SDC3, SDR9C7, SDS, SDSL, SEC11C, SEC14L4, SEC61A2, SEL1L3, SELENOH, SEMA3F, SEMA6A, SEMA6D, SERINC2, SERPINA10, SERPINA12, SERPINA6, SERPINB1, SESN1, SESTD1, SGCE, SGK2, SH3BGRL3, SH3BP2, SH3BP4, SHANK2, SHISA5, SHKBP1, SIMC1, SIPA1, SIPA1L1, SLC10A2, SLC10A3, SLC13A3, SLC15A3, SLC16A5, SLC16A9, SLC17A5, SLC17A8, SLC1A2, SLC20A2, SLC22A25, SLC22A7, SLC23A1, SLC25A10, SLC25A21, SLC25A22, SLC25A4, SLC25A45, SLC26A1, SLC26A2, SLC2A8, SLC31A2, SLC39A10, SLC39A11, SLC39A2, SLC39A4, SLC3A1, SLC41A1, SLC41A2, SLC41A3, SLC43A3, SLC44A2, SLC47A1, SLC5A3, SLC9A8, SLC9D1, SLCO2A1, SLFN5, SMO, SMOC2, SMPD3, SNAI2, SOAT1, SOCS3, SOD3, SOX12, SOX4, SPARC, SPARCL1, SPATA2L, SPATS2, SPHK2, SPNS2, SPOCK2, SPP1, SPP2, SPRED1, SPRY1, SPTAN1, SQLE, SRRM4, ST3GAL3, STAB1, STAB2, STARD8, STARD9, STK17B, STON1, STX1B, SUCNR1, SUGP2, SULF2, SUV39H1, SWAP70, SYDE1, SYNPO, SYT3, TAF1, TAF4B, TAGLN2, TBC1D1, TBC1D2B, TBX2, TBX20, TCEA3, TCF21, TCF7L1, TCIM, TCTN3, TECPR2, TEK, TEP1, TERT, TFDP1, TFF3, TFRC, TGFB1, TGFBI, TGFBR3, TGM1, THAP3, THBS2, TIA1, TIAM2, TIMP2, TIMP3, TINAGL1, TLCD2, TLE3, TLN2, TM6SF2, TMC6, TMCC1, TMEM106A, TMEM120A, TMEM150A, TMEM204, TMEM47, TMEM86B, TMIE, TMPRSS2, TMTC1, TNFAIP2, TNFRSF21, TNXB, TP53I11, TPBGL, TRA2A, TREH, TRIM35, TRIM6-TRIM34, TRIP10, TRIP6, TRMT61A, TSC22D3, TSPAN3, TSPAN7, TSPAN9, TSTD1, TTL, TTPAL, TUBA1C, TUBA4A, TUBA8, TXNDC16, TXNIP, TYW5, UACA, UBTD1, UCP2, UGT2B17, UPP2, USHBP1, VCAM1, VEZT, VIM, VIPR1, VMAC, VOPP1, VSIG4, VSIR, VTI1A, VWF, WDR19, WDR44, WFDC2, WIPF1, WNT5B, YPEL2, ZAP70, ZBTB11, ZBTB45, ZBTB7C, ZEB2, ZFP30, ZNF180, ZNF442, ZNF618, ZNF691, ZNFX1, ZPR1, ZSCAN12
